Paper: PMC13594100
Gene lists read by software from the paper's tables and supplementary files (Rummagene). Names were converted to human gene symbols, whatever the organism studied; row order is not kept.

Column: 41541_2026_1556_MOESM1_ESM.pdf-0-Sample
Genes (7): C7 C2 C4A C5 C6 C12orf57 C9

Column: 41541_2026_1556_MOESM1_ESM.pdf-1-ABCC11
Genes (32): ENTPD5 ADGRG5 CEBPE GPR35 CD9 CAMK1 COQ8A CALCRL CRTAC1 EPB41L4A GAS7 ALOX15 CYSLTR1 CUEDC1 CD300LB ASB2 CCR3 CAMKK2 GATA1 FRRS1 FBP1 AKT3 ALOX5 ARHGAP10 BCAR3 AHR F13A1 ALCAM EDNRB CYSLTR2 HBEGF GBP4

Column: 41541_2026_1556_MOESM1_ESM.pdf-2-HHLA2
Genes (24): P2RY14 IFT27 LRP12 PLBD1 PLEKHF1 NPL ITGA9 HRH4 MPO XK IL5RA IL9R LYPD6 IDO1 NAPSA LYZ IMPACT MCAM MLKL IGFBP4 NCK2 LPIN1 KCTD15 HPGD

Column: 41541_2026_1556_MOESM1_ESM.pdf-3-POLN
Genes (28): SCAP SFXN5 PROKR1 VCAN ZFPM1 RAB44 TRPC3 SERPINB6 SNAI1 SLC16A14 PTGDR2 TPM1 SLC29A4 RAMP2 RAB37 TH SLC43A3 ZBTB47 ZDHHC14 SMPD3 SLCO3A1 TREM2 RHEX PRSS2 SNTB1 PRKCG TMIGD3 ZCCHC13
